Source: Rummagene, which extracts columns of genes from supplementary tables. Genes are given as human symbols even where the study used another organism, and not in the table's order.

Genes (45): TBC1D32, PGCKA1, AP5B1, ATP1A2, BPNT1, CD68, CIAO1, COX18, CHST5, C15orf40, C21orf58, CALHM1, ALDH3A2, CACNB2, CEP68, BCL2L15, ARGFX, CDHR3, ODAD1, AGMAT, CPM, CYP20A1, CDAN1, MAPDA, C9orf85, CYP27C1, CLTC, ADAM17, C17orf75, AK1, CYP2W1, CLEC19A, ANKRD16, CACNG8, AKT2, CYB5R5, CCBE1, ARL11, CORO2A, CD36, CHST6, CD109, CPT2, ARHGEF39, ATCAY
Column: v1.xml-Table_1-mRNAof_Gene

Genes (50): MREG, HM13, LAX1, DCAF10, DNAJC22, DHODH, GDPD1, GK5, LILRA6, FGD4, GLB1L, LIMD1, IYD, GTPBP10, LIMS1, FBXO27, FBLIM1, GP2, GPRIN2, DHRS9, MRPS25, KREMEN1, DCLRE1C, FAM227A, ISY1, ERBB3, H6PD, LRATD2, DDOST, KLHL23, GEMIN8, FKBP14, LMOD3, DAP3, GOLGA3, KPNA1, FXN, DNAL1, MR1, GPR65, FBXL22, FAM161A, IFIT3, FADS6, METTL6, TRMT9B, FKBP5, GGT6, KIF11, GPR82
Column: v1.xml-Table_1-mRNAof_Gene_1

Genes (54): POFUT1, NLN, PSMB2, PODNL1, RAB11FIP1, SCN11A, SLC28A2, PNPLA1, NDUFC2, SH3GLB1, MREG, AFG2A, RPS6KA6, PPP1R12B, SEPTIN14, SLC26A4, MRPS25, SEPTIN11, PPM1K, RAB29, NRIP2, NSL1, SLC7A14, PCGF5, POLH, PAQR5, PGPEP1, SNX22, SLC15A2, SLC26A2, MR1, PTCD3, SGTB, PBLD, PRRG4, SOWAHC, RGS3, PDAP1, PDCD4, SPATA13, PIK3R2, NXPE3, PRKN, PCSK5, PAG1, OPTN, PTK6, PEX2, RAB3IP, QRFPR, SLC7A11, SLC17A5, RBBP9, NDUFAF7
Column: v1.xml-Table_1-mRNAof_Gene_2

Genes (50): VHL, STAC2, ZFP30, TRIM72, UBIAD1, ZNF320, USP29, UQCRB, ZNF626, ZNF84, ZDHHC20, TMEM156, FAABTP, ZNF461, ZNF445, ELOC, ZNF780B, ZNF557, TIGD6, XIAP, TXNDC15, TMOD2, TMEM50B, YAE1, VWA2, ZNF114, UACA, ZNF716, ZC3H12D, UPK1B, TRPM7, SYNJ2BP, ZNF549, SPATS2, TMEM213, TYW5, ZNF841, TNFRSF10A, ZNF429, UBXN2A, ZBTB24, TPRG1L, TNFRSF10D, TLCD4, SPN, ZNF667, TOP3A, TMF1, WDR73, ZNF197
Column: v1.xml-Table_1-mRNAof_Gene_3

Genes (12): CCBE1, COG7, AHI1, CABP4, BHMT2, CPM, CORO2A, DCP2, DCAF10, C15orf40, DNAL1, DCP1A
Column: v1.xml-Table_2-mRNAof_Gene

Genes (11): GLTP, TRMT9B, LARS1, MIGA1, HES2, LIMD1, IL17RD, KLHL8, IL18, IAPP, HEATR5A
Column: v1.xml-Table_2-mRNAof_Gene_1

Genes (12): LMOD3, NME6, MREG, PPP2R1B, MYO3B, RBM3, NUBPL, PLCXD1, RFWD3, PNPLA1, PEX5L, POU6F1
Column: v1.xml-Table_2-mRNAof_Gene_2

Genes (10): XPR1, SPN, TCTA, ZNF714, ZNF234, SRSF8, SLC25A15, ZNF43, TTF1, ZNF197
Column: v1.xml-Table_2-mRNAof_Gene_3

Genes (24): ACACB, KRAS, ATF7IP2, CRLF3, EIF1AD, CA13, XPNPEP3, ARPIN, ZNF445, C20orf203, EVI5, AP3S2, SLA2, CASP10, GTPBP3, COX18, GINS3, RNF125, ZNF621, MAP3K13, SPTSSA, TRAF6, GJC1, MXRA7
Column: v1.xml-Table_5-mRNA_of_Gene

Genes (20): PXDNL, MAML2, GPR179, KANK3, MIGA1, RNF111, OXR1, ITGAL, ALG1L2, PRR12, ERP29, NGB, TSN, RBBP4, CENPL, LRAT, KANK4, KHSRP, SC5D, ALG1
Column: v1.xml-Table_6-mRNA_of_Gene

Paper: PMC13702981
